Paper: PMC12339588
Gene lists read by software from the paper's tables and supplementary files (Rummagene). Names were converted to human gene symbols, whatever the organism studied; row order is not kept.

Column: 595_2025_Article_2994.nxml-Table_3-Gene
Genes (13): MUTYH CDKN1B RET BRCA1 APC BRCA2 NBN POLH RAD51D ATM CHEK2 AXIN2 CDH1
